Source: Rummagene, which extracts columns of genes from supplementary tables. Genes are given as human symbols even where the study used another organism, and not in the table's order.

Genes (16): PTGS2, PPP1R9B, TP63, IL6R, ACHE, IRS2, MT4, ETS1, LIFR, VIPR1, IGF2, PDGFB, PRNP, NR3C1, RHCG, ATF3
Column: ab-25-0053-supplementary-9.pdf-0-Protein

Paper: PMC12580954
